Source: Rummagene, which extracts columns of genes from supplementary tables. Genes are given as human symbols even where the study used another organism, and not in the table's order.

Genes (80): SCN7A, SHC3, PZP, VWA5B1, ADGRV1, KSR2, MAPK10, OR7C1, TEAD1, TAF1L, DCHS2, LYPD4, GALR1, STPG2, SEZ6, NRXN3, HS3ST5, CHRNG, TDRD6, FAM47E, RYR3, EPHA10, MAGI2, CNTNAP3B, ATRNL1, CACNA1B, HMCN1, DGKI, CACNA1C, OSMR, CTNNA3, SRCIN1, CHRM3, COL22A1, NTRK2, GLRA3, PEG3, CYP3A4, SAXO1, TF, BLACAT1, CCDC38, SPDYE5, ABCB5, DNAH7, SCN11A, RELN, BSN, EGFR, KIAA0408, GPR179, SLC6A11, ST18, ERC2, CFAP74, FSIP2, STAB2, CYP19A1, MUC16, PLD5, MYT1L, RD3, PROX1, NR2E1, GABRB2, DCDC1, ADRA2B, MASP1, TRMT9B, DNAH11, PAPPA, DCN, SCN2A, NCMAP, PGCKA1, GAREM1, BMP10, PCDHGA9, LONRF2, PTP4A1
Column: mmc2.xlsx-Table_S1-ENSG00000095777

Paper: PMC11339615
